Paper: PMC6716950
Gene lists read by software from the paper's tables and supplementary files (Rummagene). Names were converted to human gene symbols, whatever the organism studied; row order is not kept.

Column: i1552-5783-60-10-3636.nxml--Gene
Caption: Toll-like receptor signaling, TGFβ superfamily members, and genes involved in TGFβ2 expression and activation (**Table 4**)  Selected Genes With Decreased Expression in RE+/FECD+Innate immune systemTLR4TLR5TLR6TLR7TLR8TLR10CD14TGFβ superfamily membersBMP2BMP4BMP6GDF7GDF15GDNFINHBALEFTY2TGFβ2TGFβ activation/signalingADAMTS2ADAMTS10ELNFBLN2FBLN5FBN1FBN2LTBP2miR21MMP2VCANSenescence markersCDKN1ACDKN2ACDKN2BSERPINE1TAGLN
Genes (23): ADD3, PPFIBP1, TSPOAP1, MBNL1, EXOC1, FGFR1, NUMA1, COPZ2, SYNE1, INF2, NHSL1, CLASP1, ABI1, ITGA6, GOLGA2, KIF13A, AKAP13, SCARB1, VEGFA, PLEKHM2, CD46, MYO6, MBNL2

Column: i1552-5783-60-10-3636.nxml--Gene_Name
Genes (30): TLR6, TLR8, FBLN5, TAGLN, GDF7, BMP6, SERPINE1, GDF15, CDKN1A, ADAMTS2, TLR4, CDKN2B, CD14, VCAN, BMP2, CDKN2A, BMP4, MMP2, INHBA, TLR7, TLR5, LEFTY2, FBLN2, ADAMTS10, GDNF, ELN, FBN1, FBN2, LTBP2, TLR10
